Gene lists read by software from the paper's tables and supplementary files (Rummagene). Names were converted to human gene symbols, whatever the organism studied; row order is not kept.

Genes (2167): A4GALT, AAAS, AAMDC, AAR2, AARD, AASS, ABCA6, ABCA9, ABCB10, ABCC1, ABCC9, ABCF1, ABHD13, ABHD4, ABI3BP, ABL1, ACAD11, ACBD4, ACKR3, ACO1, ACOT1, ACOT2, ACOX2, ACOX3, ACTA2, ACTB, ACTG2, ACTN1, ACTR1A, ADAM19, ADAM33, ADAMTS17, ADAMTS6, ADAMTS8, ADAMTSL1, ADAMTSL3, ADAMTSL4, ADARB1, ADCY5, ADD1, ADGRD1, ADGRL2, ADH5, ADHFE1, ADISSP, ADRB3, AFAP1, AFF3, AGL, AGO3, AGO4, AGPAT1, AHNAK, AHNAK2, AIDA, AIMP1, AIP, AJM1, AK4, AKAP1, AKAP10, AKIP1, AKIRIN1, AKR1C1, AKT1, AKT3, ALDH1B1, ALG12, ALKAL1, ALKBH5, AMOTL1, ANAPC15, ANAPC16, ANGPTL1, ANGPTL2, ANKRD10, ANKRD12, ANKRD13A, ANKRD27, ANKRD44, ANKRD49, ANKRD52, ANKS1A, ANO1, ANO6, ANTXR2, ANXA11, ANXA3, ANXA6, AOC3, AOPEP, AP1M1, AP2B1, AP3M1, AP4M1, APOL1, AQP1, ARB2A, ARFRP1, ARGLU1, ARHGAP1, ARHGAP10, ARHGEF17, ARHGEF25, ARHGEF26, ARHGEF39, ARID2, ARID5A, ARIH2, ARL10, ARL17B, ARL2, ARL4D, ARL6IP4, ARMC1, ARMC10, ARMC8, ARMC9, ARNT, ARRB1, ARRDC4, ARSB, ARSI, ARSJ, ARTN, ASB13, ASXL1, ATF4, ATF7, ATL2, ATL3, ATN1, ATP10A, ATP10D, ATP2B4, ATP8B2, ATRAID, ATXN1L, AUTS2, AVEN, AVPI1, AXIN1, AXIN2, AXL, B3GALNT2, B3GNT9, B9D2, BAD, BAG2, BAHD1, BARX1, BAZ1B, BBS1, BCAT2, BCDIN3D, BCHE, BCKDK, BCL2L2, BCL7B, BCL7C, BCL9, BCL9L, BECN1, BFSP1, BHMT2, BICRA, BLOC1S1, BLVRA, BLZF1, BMI1, BMP1, BMP3, BMP4, BMPR1A, BMPR1B, BNC2, BNIP2, BOC, BOLA1, BRD3, BRD7, BRK1, BRPF1, BRWD1, BTAF1, BTBD7, BTC, BTD, BTF3, BTG2, BTN2A1, BZW1, C10orf143, C11orf58, C12orf57, C14orf119, C19orf44, C1QTNF2, C1QTNF3, C1QTNF5, C1QTNF7, C1QTNF9, C1R, C1RL, C1S, C1orf174, C1orf21, C1orf54, C22orf39, C3orf70, C5orf24, C6orf47, C6orf89, C7, C8orf88, CAB39L, CABIN1, CACNA1C, CACNA1H, CACNB2, CACTIN, CACUL1, CADPS2, CALCOCO1, CALCOCO2, CALD1, CALHM2, CALML4, CAMK1, CAMK2G, CAP1, CAPN2, CAPN7, CAPZA2, CAPZB, CASC3, CAV1, CAVIN1, CAVIN2, CAVIN3, CBLL1, CBX6, CBX7, CBY1, CC2D2A, CC2D2B, CCDC102A, CCDC107, CCDC124, CCDC127, CCDC146, CCDC149, CCDC174, CCDC50, CCDC51, CCDC69, CCDC9, CCDC9B, CCNB1IP1, CCND2, CCNI, CCNL2, CCS, CD151, CD2BP2, CD34, CD81, CD9, CDADC1, CDC25B, CDC34, CDC37L1, CDC42BPA, CDC42BPB, CDC42EP2, CDC73, CDH23, CDHR3, CDIPT, CDK11A, CDK11B, CDK2, CDK8, CDK9, CDKN2C, CDPF1, CDR2, CDS2, CDYL, CELF2, CENPB, CENPW, CEP104, CEP112, CEP57L1, CEP89, CFD, CFL2, CFLAR, CHCHD4, CHD4, CHFR, CHMP3, CHMP4A, CHMP4B, CHMP6, CHMP7, CHRAC1, CHRM2, CHRM3, CHST15, CHTF8, CHURC1, CIART, CILK1, CILP, CIRBP, CIZ1, CKB, CLCC1, CLCF1, CLEC10A, CLIC4, CLK1, CLMP, CMA1, CNBP, CNGA3, CNIH4, CNN1, CNOT12, CNPPD1, CNPY4, CNST, CNTLN, CNTNAP3, CNTNAP3B, COL15A1, COL19A1, COL24A1, COL4A2, COL5A1, COL6A1, COL6A2, COL8A2, COLEC12, COLGALT1, COMMD6, COMMD7, COPS6, COPS7B, COPZ2, COQ10B, COQ7, COQ9, CORO1C, COX20, CPA3, CPNE1, CPSF7, CPT1A, CPXM2, CREB3, CREBBP, CREBZF, CRELD1, CRISPLD2, CRTAP, CRTC3, CRY1, CRYZ, CRYZL1, CSDE1, CSNK1A1, CSNK1D, CSPG4, CSRP1, CSRP2, CST5, CSTF2T, CTBP2, CTC1, CTDSP1, CTDSP2, CTDSPL, CTF1, CTIF, CTNNA1, CTNNBL1, CTPS1, CTSG, CTSO, CUEDC1, CUL1, CUX1, CYP2U1, CYP39A1, CYS1, CZIB, DAAM1, DAAM2, DACT3, DAG1, DAPK1, DAPK3, DARS1, DAXX, DBN1, DBNL, DBR1, DCAF10, DCAF5, DCAF8, DCHS1, DCN, DCP1B, DCTN2, DCTN5, DCUN1D4, DDR2, DDX17, DDX18, DDX19A, DDX23, DDX24, DDX39B, DDX42, DDX47, DDX5, DDX50, DEDD, DEFB118, DEFB124, DEK, DENND2A, DENND2B, DENND4C, DENND6A, DERA, DES, DFFA, DGKG, DGKH, DGLUCY, DHRS12, DHRS3, DHRS4, DHX35, DHX38, DIDO1, DIP2C, DIPK1A, DIPK2A, DISP1, DIXDC1, DLD, DLG5, DLGAP4, DLST, DMAC2, DMPK, DMTF1, DMWD, DNAAF5, DNAAF9, DNAH11, DNAJB5, DNAJC1, DNAJC13, DNAJC21, DNAJC8, DNMT3A, DNPEP, DNTTIP1, DOCK8, DORIP1, DPF2, DPH3, DPH7, DPM3, DPT, DPY19L4, DPYSL3, DRG2, DST, DSTN, DTWD1, DTX3, DUSP19, DUSP22, DUSP3, DVL2, DVL3, DYM, DYNC1I2, DYNC2I1, DYNLT1, DYRK1A, DZIP1L, E2F4, E2F6, EBF4, ECRG4, EDC4, EEF1A1, EEF1AKMT1, EEF1D, EEF2, EEIG2, EEPD1, EFCC1, EFEMP2, EFR3A, EGFR, EHBP1L1, EHD1, EHD2, EID1, EIF1AD, EIF2B1, EIF2B4, EIF2D, EIF2S1, EIF3B, EIF3E, EIF3F, EIF3G, EIF3K, EIF4E3, EIF4EBP2, EIF4ENIF1, EIF4G2, EIF4H, EIF5B, ELAC2, ELAVL1, ELF2, EMILIN1, EML1, EMP3, EMSY, ENAH, ENKD1, ENOSF1, ENOX1, ENTPD1, ENTREP3, ENY2, EOGT, EP300, EPC1, EPHA7, EPM2A, ERC1, ERCC6L2, ERF, ERGIC2, ERRFI1, ERVFRD-1, ESD, ESS2, ESYT1, ESYT2, ETF1, EVA1C, EVC, EVC2, EXD3, EXOC3, EXTL3, F2RL2, FAAP20, FAF1, FAM117A, FAM120AOS, FAM124A, FAM13B, FAM13C, FAM149A, FAM168B, FAM184A, FAM185A, FAM20B, FAM20C, FAM219B, FAM222B, FAM234A, FAM32A, FAM76A, FAM89B, FAM8A1, FAT3, FAT4, FAU, FAXC, FBH1, FBLN1, FBN1, FBRSL1, FBXL12, FBXL22, FBXL7, FBXO17, FBXO30, FBXO6, FBXO8, FBXO9, FBXW4, FBXW5, FEM1C, FER, FERMT2, FGF2, FGF7, FGFR1, FGL2, FHIP2A, FHIP2B, FIGN, FILIP1, FILIP1L, FKBP5, FKRP, FLII, FLT3LG, FMC1, FNBP1, FOXF1, FOXF2, FOXJ2, FOXN3, FOXP1, FOXP2, FRG1, FSTL1, FSTL3, FTSJ3, FUBP3, FYCO1, FYTTD1, FZD7, GAB1, GABPB2, GABRR2, GADD45G, GADL1, GALNT2, GAS1, GASK1A, GATAD1, GBA2, GBP2, GCLC, GDE1, GDF7, GDNF, GEM, GFRA1, GFRA3, GGPS1, GID4, GINM1, GIPC3, GJC1, GLI2, GLI3, GLIPR2, GLIS2, GLP2R, GLYR1, GMEB2, GNA11, GNAI1, GNAI2, GNAZ, GNB4, GNG12, GNPDA2, GOLGA1, GOLGA6L4, GOLPH3, GORASP1, GOSR1, GPATCH2L, GPC6, GPR155, GPR161, GPR17, GPR20, GPR68, GPSM2, GREM1, GREM2, GRIK5, GRIP1, GSN, GSTM2, GSTM4, GTF2A1L, GTF2E1, GTF2E2, GTF2IRD1, GTF2IRD2, GTF2IRD2B, GUCD1, GUCY1A1, GUCY1B1, GYG1, GYPC, H1-10, H2AZ1, H2AZ2, HACD1, HACD4, HAND2, HCFC2, HDAC4, HDAC7, HDAC9, HECTD2, HEMK1, HEMK2, HERC2, HGSNAT, HIC1, HIF3A, HIGD1A, HIGD2A, HIKESHI, HIPK3, HLF, HMCN1, HMCN2, HMG20B, HMGN1, HMGN4, HNRNPA0, HNRNPA3, HNRNPDL, HNRNPH3, HNRNPK, HNRNPLL, HNRNPUL1, HNRNPUL2, HOXA2, HOXA3, HOXA4, HOXA5, HOXB2, HOXB3, HOXB4, HOXC5, HP1BP3, HPGD, HPGDS, HPS1, HPS6, HPSE2, HS1BP3, HSF1, HSF4, HSPA2, HSPB1, HSPB6, HSPB8, HSPG2, HTR2B, HTRA2, HTRA3, HYI, IAH1, ICE1, ID3, IFFO1, IFITM3, IFRD2, IFT38, IFT43, IFT54, IFT81, IGF1, IGFBP6, IGHMBP2, IGSF9B, IK, IKZF4, IL11RA, IL17RC, IL33, IL4R, ILK, ILKAP, IMMP2L, IMPA2, INAFM1, ING2, INO80E, INPP5A, INPP5B, INPPL1, INSC, INTS11, INTS12, INTS15, INTS3, INTS5, INTS8, IPO7, IPO8, IRAG1, IRF2BP1, IRF2BP2, IRF2BPL, ISL1, ISL2, ISLR, ISOC1, ISY1, ITGA1, ITGA7, ITGA8, ITGA9, ITGB1, ITGB3BP, ITIH5, ITPKB, ITPR1, IWS1, JADE1, JADE2, JAM2, JAM3, JAZF1, JMJD6, JMJD8, JMY, JOSD2, JPH2, KANK1, KANK2, KANSL3, KAT5, KAT6B, KATNAL1, KCNB1, KCNB2, KCND3, KCNH2, KCNJ8, KCNMA1, KCNMB1, KCNQ4, KCNS3, KCNT2, KCTD10, KCTD12, KCTD15, KCTD18, KCTD7, KCTD9, KDM3A, KDM3B, KERA, KHNYN, KIAA0040, KIAA0753, KIAA1143, KIAA1191, KIAA1614, KIAA1755, KIAA2013, KIF13A, KIF7, KIT, KITLG, KLF10, KLF15, KLF7, KLF9, KLHDC2, KLHDC8B, KLHL20, KLHL21, KLHL25, KLHL29, KLHL42, KMT2B, KMT5A, KPNA6, KRAS, KRCC1, KRIT1, KRTCAP2, KXD1, L3MBTL2, LAMA2, LAMA4, LAMA5, LAMB2, LAMC1, LAPTM4A, LARP7, LAT, LATS1, LATS2, LBR, LCAT, LCLAT1, LCN6, LDAF1, LDB1, LDLRAD2, LENG1, LENG8, LGI2, LHCGR, LIMS2, LIN37, LMAN2L, LMBR1L, LMNA, LMOD1, LOC124900286, LONRF1, LONRF2, LOXL3, LPP, LRCH1, LRCH3, LRFN3, LRIG1, LRIG3, LRP10, LRP5, LRRC14, LRRC3, LRRC41, LRRC42, LRRC47, LRRFIP1, LRRN4CL, LSM1, LSM10, LSM11, LSM14A, LTBP3, LTBP4, LTBR, LYRM1, LYSMD1, LYVE1, LZTR1, LZTS2, MACF1, MACROH2A2, MAF1, MAFG, MAFK, MAMDC2, MAML1, MAN1A2, MAN1C1, MANBAL, MAP2K7, MAP3K20, MAP3K3, MAP3K6, MAP7D1, MAPK14, MAPK1IP1L, MAPK7, MAPKAP1, MAPRE1, MARCHF2, MARF1, MARK1, MARVELD1, MAS1L, MAST2, MAVS, MAX, MBD5, MBNL1, MCMBP, MCRIP1, MDC1, MED10, MED13L, MED17, MED20, MED21, MED22, MED27, MED28, MED30, MED4, MEF2D, MEIS1, MEIS2, MERTK, METAP1, METTL16, METTL22, METTL24, METTL5, METTL8, MFAP1, MFAP4, MFAP5, MFHAS1, MFN2, MFSD6, MICA, MICAL3, MICALL1, MICOS10, MIER1, MIF4GD, MINDY3, MINDY4, MIPOL1, MITF, MKX, MLH3, MLLT10, MLXIP, MN1, MNT, MOB1A, MOB1B, MOB2, MOB3C, MOXD1, MPDZ, MPHOSPH8, MPP7, MPV17L2, MPZL1, MR1, MRGPRD, MRGPRF, MRGPRX2, MROH7, MRPL10, MRPL11, MRPL20, MRPL32, MRPL33, MRPL34, MRPL38, MRPL43, MRPL49, MRPL54, MRPL55, MRPS17, MRTFA, MS4A2, MS4A4E, MSRB1, MSRB2, MSRB3, MTA1, MTAP, MTERF2, MTFMT, MTFR1L, MTHFSD, MTMR12, MTNAP1, MTO1, MTOR, MTR, MTRF1L, MTRFR, MUL1, MUS81, MXD3, MXI1, MXRA7, MYADM, MYCBP, MYEF2, MYH11, MYL6, MYL9, MYLK, MYNN, MYO16, MYO1C, MYO9A, MYOC, MYOCD, N4BP2L2, NAA16, NACC2, NADK2, NAGA, NANOS1, NAV2, NAXD, NAXE, NBEA, NBN, NCK2, NCKAP1, NCOR1, NCOR2, NDE1, NDST2, NDUFA11, NDUFAF2, NDUFB8, NDUFS5, NECAB3, NEGR1, NEK9, NEMP1, NET1, NEURL1B, NEXN, NFASC, NFATC4, NFIA, NFIC, NFKBIL1, NFYB, NIBAN1, NID1, NKD1, NKIRAS2, NKX6-1, NLRX1, NME3, NME4, NME7, NMT1, NMUR1, NOL3, NOL9, NOM1, NOP53, NOTCH1, NPFF, NPFFR2, NPHP3, NPR2, NPTN, NR1H2, NR2C1, NR2C2AP, NR2F2, NRBP1, NRBP2, NRP2, NRTN, NRXN3, NSA2, NSMAF, NSMCE1, NSMCE2, NSMCE4A, NSRP1, NT5C3B, NT5DC3, NTAN1, NTN1, NTRK1, NUB1, NUBP1, NUBP2, NUCB1, NUDC, NUDT4, NUMA1, NUMB, NUMBL, NUP54, NUPR1, NXF1, NXN, ODC1, OGG1, OLFML2A, OLIG3, OPN1SW, OPTC, OR5K2, ORAI3, OSBPL5, OSER1, OSGIN2, OSR1, OST4, OSTM1, OTOGL, OTUD3, P2RX2, P2RY14, PABPC4L, PACSIN2, PAF1, PALD1, PALLD, PALS1, PANK4, PAPLN, PAPOLA, PAQR3, PARD3, PARD3B, PARL, PARN, PARP16, PARVA, PBRM1, PBX1, PBX2, PBX3, PBXIP1, PCBD1, PCDH7, PCGF6, PCID2, PCIF1, PCMTD1, PCNP, PCSK7, PCYOX1, PDAP1, PDCD5, PDCD7, PDCL3, PDE3A, PDE5A, PDGFA, PDLIM3, PDLIM4, PDLIM7, PDZRN3, PDZRN4, PEDS1, PELI3, PELO, PER1, PER3, PEX11A, PEX39, PFDN5, PFN1, PGBD1, PGM2, PGM5, PGRMC2, PHB2, PHC3, PHETA2, PHF1, PHF10, PHF12, PHF13, PHF19, PHF2, PHF5A, PHLDB2, PI16, PI4KB, PIAS1, PIAS3, PID1, PIEZO1, PIGG, PIK3CA, PIK3R1, PIP5K1C, PITPNB, PITPNM2, PITPNM3, PITRM1, PITX1, PITX2, PKD2, PKDCC, PKIG, PKN1, PLA2G2C, PLAC9, PLAGL1, PLCB1, PLCB4, PLCD4, PLCE1, PLEC, PLEKHA1, PLEKHA3, PLEKHA5, PLEKHF1, PLEKHG2, PLEKHO1, PLPPR2, PLSCR3, PLXDC1, PLXNB1, PM20D2, PNISR, PNMA1, PNN, PNRC1, PNRC2, PODN, POGLUT3, POGZ, POLA2, POLD2, POLD3, POLDIP3, POLR2E, POLR3GL, POMGNT2, POMZP3, POPDC1, PPARGC1B, PPDPF, PPIC, PPIG, PPM1L, PPP1CB, PPP1R11, PPP1R12A, PPP1R12B, PPP1R12C, PPP1R14A, PPP1R2, PPP1R21, PPP1R9A, PPP2R5C, PPP2R5E, PPP4R1, PPP6R3, PPT2, PRDM11, PRDM5, PRDM8, PRDX6, PRICKLE2, PRIMA1, PRIMPOL, PRKAA2, PRKAG1, PRKAG2, PRKAR2B, PRKCI, PRKG2, PRKRA, PRMT2, PROSER3, PRP4K, PRPF31, PRPF8, PRR14, PRSS53, PRUNE2, PRXL2C, PSEN2, PSKH1, PSMB1, PSMB4, PSMB6, PSMC3, PSMC5, PSMD4, PSMD5, PSMG2, PTAR1, PTBP2, PTCD1, PTGFR, PTGFRN, PTGIS, PTGS1, PTMS, PTP4A3, PTPN12, PTPN14, PTPRK, PTTG2, PUM2, PURA, PURB, PXN, PYGB, PYGO1, PYGO2, PYROXD2, QRFP, R3HCC1, RAB11FIP3, RAB13, RAB1B, RAB23, RAB27A, RAB29, RAB31, RAB34, RAB35, RAB3GAP1, RAB44, RAB4A, RAB5B, RABAC1, RABGAP1, RABGEF1, RAD21, RAD50, RAD54L2, RAI1, RAMP1, RANBP3, RANGRF, RAP1A, RARB, RASD2, RASGRP2, RASL11A, RASL12, RASSF3, RASSF8, RAVER1, RAVER2, RBBP6, RBFOX2, RBM23, RBM38, RBM39, RBM4, RBM42, RBM6, RBMS1, RBPMS, RBPMS2, RC3H1, RCAN2, RD3, RDH10, RDH14, REEP1, REEP3, RELA, REM1, RERE, REXO2, RFC1, RFX2, RFX5, RGL2, RGMA, RGMB, RGP1, RGS13, RGS2, RHBDD1, RHEB, RHOA, RHOB, RHOC, RHOJ, RHOQ, RIC1, RIC8A, RIPK1, RIPOR1, RMND5B, RNASE4, RNASEH2B, RNASEH2C, RNF145, RNF150, RNF167, RNF185, RNF19A, RNF216, RNF25, RNF26, RNF38, RNF5, RNH1, RNPEPL1, RO60, ROCK1, ROGDI, ROR2, RPA1, RPAP1, RPF1, RPL10A, RPL13, RPL14, RPL17, RPL22, RPL27, RPL3, RPL35A, RPL36AL, RPL41, RPL5, RPL6, RPL7, RPL8, RPP21, RPRD1B, RPRD2, RPS10, RPS16, RPS19BP1, RPS27A, RPS27L, RPS6KA5, RPS7, RPTOR, RPUSD2, RRAGA, RRAS, RRP36, RRP8, RSBN1L, RSPO2, RSPO3, RSU1, RTF2, RTL6, RTRAF, RUFY1, RUSC2, RWDD1, RXRB, RYK, S1PR3, SACK1D, SACS, SAE1, SAMD11, SAMD4B, SAMHD1, SAP30, SAP30BP, SAP30L, SARM1, SARNP, SART1, SAXO6, SBDS, SBSPON, SCARA5, SCARF2, SCMH1, SCN7A, SCUBE1, SCYL1, SCYL2, SDAD1, SDHAF1, SDR39U1, SEC22C, SEC23A, SELENOM, SELENON, SELENOW, SEMA3A, SEMA3C, SEMA3E, SEMA4B, SEMA4C, SENP3, SENP6, SEPTIN10, SEPTIN9, SERAC1, SERPING1, SERTAD3, SESTD1, SETBP1, SETD1A, SETD1B, SETD3, SETMAR, SF1, SF3B1, SF3B4, SF3B6, SFMBT2, SGCA, SGCB, SGCD, SGCE, SGF29, SGMS2, SH3BP5L, SH3GL1, SH3PXD2B, SHISA3, SHISA5, SHROOM3, SIGLEC1, SIGLEC6, SIGMAR1, SIMC1, SIN3A, SIRT1, SIVA1, SIX5, SKAP2, SKIC2, SLAIN2, SLC12A2, SLC12A4, SLC16A4, SLC1A7, SLC25A12, SLC25A26, SLC25A27, SLC25A28, SLC27A6, SLC29A1, SLC29A3, SLC2A12, SLC2A4, SLC2A4RG, SLC2A9, SLC37A3, SLC38A1, SLC39A13, SLC45A1, SLC4A2, SLC4A7, SLC5A7, SLC66A3, SLC6A2, SLC71A1, SLC9A9, SLIT2, SLITRK3, SLITRK6, SLK, SLMAP, SLX9, SMAD4, SMAD5, SMAD9, SMARCA5, SMARCD2, SMARCE1, SMG6, SMO, SMOC2, SMTN, SMU1, SMUG1, SMURF2, SNAP29, SNAPC2, SNAPC5, SNAPIN, SNF8, SNIP1, SNRNP200, SNRPA, SNTB2, SNX13, SNX15, SNX17, SNX19, SNX2, SNX21, SNX27, SNX33, SNX7, SNX9, SOBP, SOCS4, SOCS5, SOD3, SON, SORBS1, SOS1, SOWAHC, SPARCL1, SPART, SPDYA, SPECC1L, SPEG, SPG21, SPINDOC, SPNS1, SPOP, SPOPL, SPRYD3, SPSB1, SPTSSA, SRC, SRCAP, SREK1IP1, SRF, SRP14, SRP68, SRRM1, SRRM2, SRSF1, SRSF11, SRSF4, SRSF5, SRSF7, SSBP2, SSC5D, SSPN, ST3GAL3, ST8SIA1, STARD13, STARD9, STAT3, STAT6, STAU1, STEAP2, STIM1, STK3, STK35, STK38, STK40, STOM, STOML2, STON1, STRN3, STRN4, STX16, STX17, STX2, STX8, STXBP4, STYX, SULF2, SUN1, SUN2, SUPT20H, SUPT6H, SURF1, SUZ12, SVIL, SYDE1, SYDE2, SYF2, SYNC, SYNCRIP, SYNJ2BP, SYNM, SYNPO2, SYPL1, SYS1, SZRD1, SZT2, TAB1, TAB2, TACC1, TACR2, TADA2B, TAF11, TAF5L, TAF6, TAGLN, TANGO6, TBC1D1, TBC1D17, TBC1D20, TBCC, TBX5, TCF12, TCF21, TCF25, TCF7L1, TCOF1, TEAD1, TEAD2, TEAD3, TECPR2, TENT5B, TEP1, TERF1, TES, TESK1, TFDP2, TGFB1I1, TGFBR2, TGFBR3, THAP1, THAP11, THAP3, THAP4, THAP7, THAP8, THBS3, THBS4, THG1L, THNSL2, THOC5, THOC7, THRAP3, THRB, THUMPD1, TIA1, TIMM10B, TIMM22, TIMM44, TINF2, TIPE1, TIRAP, TLE5, TLK1, TLN1, TMEM106C, TMEM108, TMEM109, TMEM115, TMEM127, TMEM129, TMEM14C, TMEM150A, TMEM186, TMEM200B, TMEM245, TMEM248, TMEM250, TMEM252, TMEM273, TMEM43, TMEM64, TMEM80, TMEM8B, TMOD1, TMTC1, TMTC3, TMUB1, TMUB2, TNFRSF1A, TNFSF12, TNFSF4, TNIP2, TNRC18, TNRC6A, TNS1, TNS2, TNXB, TOB2, TOMM7, TOR1AIP1, TOX, TOX2, TOX4, TP53RK, TPBG, TPCN2, TPD52L2, TPM1, TPM2, TPPP3, TPRA1, TPSAB1, TPSD1, TPSG1, TRADD, TRAF5, TRAF7, TRAPPC11, TRAPPC12, TRAPPC3, TRAPPC9, TRIM13, TRIM21, TRIM28, TRIM39, TRIM47, TRIM68, TRIO, TRIOBP, TRIP10, TRIP6, TRIR, TRMT10B, TRMT11, TRMT61A, TRNAU1AP, TRPC1, TRPC6, TRPM7, TRPS1, TSC22D2, TSEN15, TSEN34, TSHZ3, TSLIG1, TSLIG3A, TSLP, TSPAN11, TSPAN15, TSPAN18, TSPAN2, TSPAN4, TSR3, TSSC4, TSTD2, TTC14, TTC23, TTC28, TTC31, TTC4, TTF1, TTLL11, TTLL7, TUBA1A, TUBB6, TUBGCP3, TULP3, TUSC1, TWF1, TWSG1, TXLNA, TXNRD1, TYW3, U2AF1, U2AF1L4, UAP1, UBALD1, UBAP1, UBE2E2, UBE2F, UBE2G2, UBE2I, UBE2L3, UBE2Q2, UBE2V1, UBE3B, UBE3C, UBE4B, UBOX5, UBP1, UBR1, UBR2, UBR4, UBXN1, UBXN10, UBXN2A, UCK1, UEVLD, UFSP1, UFSP2, UIMC1, ULK1, UNC45A, UPF1, UPF2, URB1, URGCP, UROD, USB1, USF3, USP12, USP19, USP20, USP21, USP31, USP34, USP36, USP39, USP4, USP7, VAMP4, VAMP5, VANGL1, VAPA, VASP, VCL, VDAC2, VEGFB, VEZF1, VEZT, VIP, VIPAS39, VIPR2, VKORC1, VMAC, VPS11, VPS13A, VPS13B, VPS18, VPS29, VPS35L, VPS37A, VPS37C, VPS39, VPS45, VPS54, VPS72, VWA1, WASF2, WASHC3, WBP1L, WDCP, WDR1, WDR33, WDR35, WDR6, WDR70, WDR73, WDR82, WDTC1, WFDC1, WFS1, WIZ, WLS, WNK2, WNT5B, WNT9A, WSB1, WWTR1, XKR4, XPA, XRCC6, YAP1, YBX1, YJU2B, YPEL5, YY1, YY1AP1, ZBED5, ZBTB10, ZBTB16, ZBTB26, ZBTB39, ZBTB4, ZBTB40, ZBTB45, ZBTB47, ZBTB7A, ZBTB8A, ZC3H10, ZC3H18, ZC3H7A, ZCCHC24, ZCCHC9, ZDHHC1, ZDHHC11B, ZDHHC4, ZDHHC7, ZEB1, ZER1, ZFAND3, ZFAT, ZFP2, ZFPL1, ZFTA, ZFYVE1, ZFYVE21, ZHX3, ZKSCAN3, ZKSCAN8, ZMIZ1, ZMPSTE24, ZMYND11, ZMYND8, ZNF10, ZNF112, ZNF12, ZNF134, ZNF142, ZNF143, ZNF154, ZNF160, ZNF17, ZNF174, ZNF181, ZNF208, ZNF219, ZNF230, ZNF232, ZNF234, ZNF263, ZNF266, ZNF280D, ZNF282, ZNF3, ZNF304, ZNF319, ZNF32, ZNF322, ZNF333, ZNF337, ZNF343, ZNF345, ZNF347, ZNF35, ZNF354A, ZNF354B, ZNF354C, ZNF358, ZNF384, ZNF385D, ZNF397, ZNF398, ZNF407, ZNF410, ZNF425, ZNF426, ZNF444, ZNF471, ZNF48, ZNF480, ZNF496, ZNF500, ZNF503, ZNF511, ZNF512, ZNF513, ZNF514, ZNF518B, ZNF527, ZNF558, ZNF561, ZNF580, ZNF584, ZNF585A, ZNF585B, ZNF609, ZNF615, ZNF639, ZNF649, ZNF652, ZNF655, ZNF662, ZNF665, ZNF668, ZNF691, ZNF70, ZNF703, ZNF71, ZNF740, ZNF747, ZNF76, ZNF768, ZNF775, ZNF777, ZNF778, ZNF780B, ZNF783, ZNF784, ZNF787, ZNF835, ZNF846, ZNF852, ZNF865, ZNG1A, ZNG1B, ZNRD2, ZRANB2, ZSCAN18, ZSCAN20, ZSCAN21, ZSCAN31, ZSCAN9, ZSWIM8, ZYX, ZZEF1
Column: 41467_2020_20087_MOESM11_ESM.xlsx-Supplementary_Data_8B-FinucaneSEG_Esophagus_Gastroesophageal_Junction
Caption: S-LDSC. We determined that the non-coding annotations retained the bulk of the overall signals (**8**)  Supplementary Dataset 8

Paper: PMC7721881 (part 53 of 81)
